Gene lists read by software from the paper's tables and supplementary files (Rummagene). Names were converted to human gene symbols, whatever the organism studied; row order is not kept.

Genes (6): FGF1, FGF19, FGF2, FGF21, FGF6, FGF9
Column: KADI_15_2603605.nxml-Table_1-Growth_factor

Paper: PMC12785204
